Gene lists read by software from the paper's tables and supplementary files (Rummagene). Names were converted to human gene symbols, whatever the organism studied; row order is not kept.

Genes (9): ATXN1, C9orf72, CYP21A2, CYP2D6, DMPK, FMR1, HTT, PKD1, PMS2
Column: 41525_2020_Article_154.nxml--Gene_s_if_applicable
Caption: Classes of clinically relevant genetic variation detectable by clinical WGS are summarized in Table **2**  Variant types detectable and reportable from clinical WGSFMR1HTTSCA1DMPKC9orf72SMN1 and SMN2CYP21A2CYP2D6HBA1 and HBA2PMS2PKD1

Paper: PMC7585436
